Source: Rummagene, which extracts columns of genes from supplementary tables. Genes are given as human symbols even where the study used another organism, and not in the table's order.

Genes (14): ADCY9, CDKAL1, CELF1, FTO, GNPDA2, GP2, IRX3, MC4R, MTCH2, PTBP2, SEC16B, SH2B1, TFAP2B, TMEM18
Column: 12986_2025_1015_MOESM1_ESM.docx-0-Nearby_gene

Genes (17): ADCY9, CDKAL1, CELF1, FGF21, FTO, GNAT3, GNPDA2, GP2, IRX3, MC4R, MTCH2, PTBP2, SEC16B, SH2B1, TAS1R2, TFAP2B, TMEM18
Column: 12986_2025_1015_MOESM1_ESM.docx-2-Nearby_gene

Paper: PMC12502141
